Gene lists read by software from the paper's tables and supplementary files (Rummagene). Names were converted to human gene symbols, whatever the organism studied; row order is not kept.

Genes (282): UMAD1 PDE1A RBMS3 CHN1 PDE4B CACHD1 BMP6 GALNT2 ATP1B3 NSF ITIH5 VIM TCF4 APOD ABL1 PITPNC1 CADM2 PTPN13 AGO2 CCND3 COL11A1 ADGRB3 CPM FRMD3 ZBTB46 TSC22D1 TCF25 RNF115 PACSIN2 PTPN9 KDM4B SSH2 PCBP3 RBPMS GRK5 RBM25 FTL KALRN ADAMTSL3 SIK2 BCL2 PDE8A SLC7A11 EYA1 MT-CYB ZIC1 SLC38A11 ANO6 PHLDB2 ANKS1B CHSY3 PRRC2C HIP1 TBX18 FYN ARHGEF7 VPS53 ARHGAP29 TBC1D2B PMP22 MT-ATP6 PPM1H PPP6R2 C2CD2 RAPGEF1 BBS9 AXL APPL2 VEZT BNC2 NCOR2 RBFOX1 GSN DSE EGFR PCGF5 CMSS1 GLIS3 SH3RF3 NR2F1 KIAA1671 MT-CO3 UST DCN ARHGAP17 IGF2R MAML2 ABCA10 STAT3 ABR CTDSPL USP9Y PPFIBP1 ALCAM CALD1 TBC1D8 DENND2A EHMT1 MT-ND4 DNM2 RASAL2 ROBO1 NEGR1 GHR TNS3 ASH1L ZNF721 MKLN1 KSR1 COL4A5 APBB2 REV3L ADGRD1 CYTH3 ADD3 TIMP2 ATRNL1 HDAC4 MT-ND3 HIPK2 PLEKHA5 DNAAF9 DPP10 RANBP3L GRM8 CACNA2D3 CYP1B1 CACNA1C NOVA1 LRRFIP1 INPP4B SLC6A12 ELMO1 B2M SCARB1 ERICH1 MTHFD1L NID1 PTPRG DAB1 ELF2 CUX1 MTSS1 THRB UTY MAST4 GPC6 DLC1 BPTF CTBP2 MACF1 GOLGB1 PTEN ACTB RPS6KA2 SRRM2 ANKRD44 DPYSL2 ITGA10 PRRX1 SLC6A1 MT-ND1 NLGN1 BMP5 FTH1 ANKRD12 FN1 MAP4K4 SHISA6 FOXK2 ELL2 ARHGAP6 CLU PI4KA ANKRD11 GPC5 COL6A2 RNF220 FOXO3 RNF216 CHST11 UTRN CFLAR JAM3 JAK1 CAMK2D SLC22A23 TBC1D22A WBP1L DOCK6 ENSA YWHAZ TACC1 SPIDR GRID2 SNED1 AGAP1 ECE1 EXT1 MGAT5 NR2F2 CPED1 SAT1 ADGRV1 TIMP3 PRKCA SYNPO2 CDC42BPB NFIB MYOF PTN COL15A1 SGIP1 SPARC TNS1 PKP4 PPP2R2B ZFHX3 ALDH1A2 PLCE1 PDZD2 ZBTB16 ST6GALNAC3 BDP1 CRTC3 MT-CO2 FGD6 PLXNC1 FAM120B NCALD LIMCH1 COL4A1 ELOVL5 CLIP1 ANTXR2 LRP1B PDE7B ETV6 EVA1C KCNK2 KIAA1755 MPRIP BRD4 FRMD6 RNF152 SFMBT2 BTBD9 PDE5A COL4A2 LAMA4 PTH1R AKAP12 BCL6 PLD1 ZNF704 PDZRN3 DAAM2 PAG1 SEMA5A COL6A1 PRKCH ARHGAP26 MAP3K5 NAV2 CLMN ITM2B AHCYL2 PALD1 PDE4D MACROD2 DTNA ARHGAP42 SGCD NLGN4Y GNAS TMEM165 SLC24A3 FLRT2 FKBP5 PRELP COL1A2 KIAA1217
Column: ADVS-12-e05779-s005.xlsx-Fibroblasts-Unnamed_0

Genes (824): PPFIA3 PRP4K B3GALNT1 CTIF BEX2 EFNA5 SPECC1L TXNRD1 WBP2 RPS24 SPTBN4 GPX4 CEP290 ZNF280D ACAP3 KHDRBS2 IFNGR2 ZDHHC14 RPS7 VSTM2A STAU2 UBE3A SAMD12 CNTN3 TRIP11 FAM174A MDH1 SLC9A9 SPECC1 GOLT1B PPWD1 PIP5K1B RPS3A RPL7A GRIA4 ABTB3 GRIP1 ZNF782 TSPYL2 PLCH1 SCG5 CNTNAP4 COPS4 MGST3 CSMD3 ANKRD26 ZFC3H1 ARL5A ACIN1 CSMD1 MTFMT NCAM1 C11orf58 KHDC1 TBCD BDP1 HAT1 USP22 UQCRH RABGEF1 GTF3C1 PCSK2 RBM5 MAPK1 MAP1A YWHAG RPL21 PCMT1 NUFIP2 NRGN TIMP2 RPL13 KCNMB2 CD46 KCNH7 BICC1 MAPK8IP3 FUT9 MRPS21 TRPM3 ARPP21 COL25A1 N4BP2 XRRA1 KCNQ5 TMA7 BPTF GRIK1 WNK2 TRPS1 BACH1 PURA ANKRD55 GLCCI1 NLGN4Y FBN1 COX6C PTPN13 RBMS3 CLASP1 RPS25 RPL6 CNTNAP5 LARP1 FEM1B NDUFB1 ACTR3B CFAP161 ZFPM2 CCDC171 PTGR1 NDUFA13 DYNLL1 FHOD3 CHCHD10 CXCL14 MAP1B PGP PNMA2 NAPB HINT1 RAB6B SKI TPM3 ZNF91 KCNJ3 VDAC3 MAN1A1 RPL37A ANTXR1 PTPRA PSD3 ADARB2 SNX14 RAB28 DST PCDH9 TNK2 NOS1AP HIPK2 FGD4 GTF2I SNTG1 ACTN4 SPOCK2 CDC42 CEP170 CERS6 RPL29 ITPK1 DTD1 OSBPL8 NDUFB2 MTDH ARGLU1 GAP43 CASD1 SLC25A3 SSBP3 DZIP1 MAPK8IP1 NDUFA5 SPRED2 BEX4 RPS27 LIFR PCNT AGBL4 TRAPPC13 SLC24A2 ITSN1 AFF3 JUND CCNC PLCL1 SHANK2 RPLP1 LRRC39 ARPP19 PLA2G12A PRKD1 LRP8 PHYHIP KDM4C RTN4 RPL3 GSE1 TUBB4A COX6B1 FOXP1 KCNIP4 CDC42BPB HMGN3 ISCU SPCS1 SUB1 TRMT10B CDH10 MAP7 C18orf32 TMED4 MFN1 DYNC1H1 HOOK2 ARL6IP5 RPS15 EHMT1 SRRM2 CDC42SE1 JAK1 VEZT NFATC3 HIBCH SKP1 GHR PCDH11Y PGAM1 LRRTM4 NUAK1 ZNF721 LRFN2 GRIN1 COX4I1 R3HDM2 MAP2 KIF2A ANAPC10 CNKSR2 SHOC2 UPF3A UMAD1 SLC1A2 IGSF8 IL1RAPL1 ITPR1 DOK6 MGAT5 SRSF6 GPR176 STOX2 CABP1 PTS RAD50 AKAP8L MAN1A2 SYN1 NUCKS1 CHGB ARHGEF7 TSPAN13 NPAS2 CDK5RAP2 ENOX1 FAM120B CSMD2 RORA TMEM14A RARB NETO1 NALF1 TMEM259 RPS27A ZNF302 PTPRN2 BCL11A NFE2L2 PHLPP1 GALNT11 INA PCM1 PKNOX2 PLEC RASGRF2 GALNT13 LDLRAD4 CIT FASTKD2 ADGRL1 NRSN1 RAB11A RPL5 CCDC92 SEZ6L2 RPS12 GNAO1 ATP6V0B DYNLL2 NEGR1 CDH12 SAFB2 SGCZ FHIT RPS4X BRSK2 PTPRS ADCY8 ADAM17 CD81 CNR1 SORL1 ERCC8 PIP4K2B PHKB MYL6B CLSTN2 RFX3 NTRK3 GRID1 MAP1LC3A PEBP1 TMEFF2 SLC25A4 EGFR COX7C FGF14 ITM2C SRSF7 PRKCA NACA ASPHD1 MT-ND3 RAPGEF6 RPL41 SLIT2 MT-CO1 CROCC HMGN1 CELF2 CACNB4 KIF1A CCNI RPS14 RANGAP1 RPL11 MNAT1 KAT2A USP9Y NRXN2 GABARAPL2 MBP SUMF2 DDX18 PDE8B MAK CASKIN1 PNISR DHFR RPL9 SUCLA2 MCF2L RIN2 RPL18A RPS13 DPP6 HNRNPH1 VWC2L BOD1L1 ABR GPM6A BSG SEC62 ETFDH LINGO1 SLC35F4 STAT1 SACS TPPP STXBP1 NAA16 SYNPR CPLX2 RPL8 COXFA4 ALK RMND5A SPRED1 SARAF AGAP3 RBM6 ATP8A2 LRRC37A3 RELN ST3GAL3 SNCB BBX PHACTR3 ERO1B IQSEC3 TMEM63B NFIX PHACTR1 HYDIN ATP6V1F CAMK2B CCPG1 SRRM3 CNIH1 NHS ATP1B1 SNPH NETO2 KNDC1 RIF1 PRRC2C WSB1 CMC2 ADCY1 BTD MBNL1 MAF ROBO1 EPB41L1 LUC7L3 EIF1B UQCR10 OTUD7A UQCRB SEZ6L RPS26 CDIP1 MYL6 TBC1D1 TSPYL4 ITM2B SPTB ELMO1 TOMM7 NDUFV1 RPSA MT-CO3 RPS23 SLC35G2 NKTR EEF1A2 GDI1 NICOL1 C1QTNF4 PLCE1 DMD SAT2 CHPT1 DOCK9 TXN GTF2IRD1 AK5 AGAP1 STS AP1G2 SCG2 EIF1AX NCDN KCNQ2 MICAL3 FTH1 CAMK2A ARHGAP5 STMN2 SPOCK1 NUDT3 ROCK2 TNR MGLL RASGEF1B SYN3 ARHGAP21 GPLD1 CDH20 CNTNAP3B GNG7 ZNF540 HACD3 CCNH SPOCK3 VSNL1 LUC7L2 CLIP1 BAZ2B COCH ANKRD11 ASAH1 STMN1 PBX1 NAP1L3 CHN1 PLCXD3 CEP350 ORMDL1 DNAJB2 HS2ST1 OMG HES4 ZDHHC11B EFR3A TUBA1A PDIA3 VPS13C TUBB2A SLC38A1 SCAPER LRRC37B SOD1 PGRMC1 RNASEK PPP2R1A TRMT11 FAU REEP5 B2M MT3 NAV3 TCAF1 ULK3 CELF4 CRADD PDPK1 GABRG3 RAPH1 RPL12 MED23 FEZ2 METAP1D NSF KMT2A SRGAP2B SGCD SDHC PRELID2 RPL35A TUBB3 WWP1 ZCCHC14 FAM78B TOM1L1 GALNTL6 NHLRC3 KCNAB1 SLC26A3 CDH8 ABHD18 HSPA5 NQO2 ZNF565 MT-ND2 BEX1 DDX17 HS6ST3 MT-ND4 SRCIN1 SMG1 BIN1 EEF1A1 PCDH11X WLS LRRC4C MEMO1 SCG3 ANKRD30BL NEDD8 ATP1B3 MYT1L FKBP8 MAPK8IP2 ARHGAP26 ZMAT4 TM2D3 ROBO2 KIAA1217 HSP90AB1 JAKMIP2 HSD17B12 PPARGC1A IDS TCEAL7 CAMK2N1 MBNL2 IGF1 PDCD5 DNM1L TMEM59 GABRB2 FOXN3 DGKB UNC5C PCSK1N KIF16B PRUNE2 NBEA FAM185A DLGAP2 OCIAD1 CHCHD2 PRKACB NFIA DSCAM JPH4 NRIP1 GABARAP SV2A ELAVL3 PACS2 PYGB RTN1 PRKG1 MAGI3 ATP6V0E2 SLC2A13 RPTOR TMEM132C DIP2C GUCY1A2 C1orf56 LDB2 RAB30 PLCB1 PDE4DIP ATXN7 FAIM2 NSG1 ASB3 CDH9 SRP14 PPP2R2C LDHA B3GAT1 NME3 ZNF10 CES4A RPL34 FILIP1L CRLF3 STRAP RPL28 SLITRK5 TMEM175 RHOBTB3 CAMTA1 RPS15A SYN2 NDFIP1 PCSK5 KCNMA1 RPL10A PIP4K2A YWHAH CCDC88A ERLEC1 TCF4 ZFTRAF1 ELAVL4 URGCP SRSF10 IGF1R RNLS BNIP3L SMAD5 ASIC2 SESN3 SPCS2 WDR82 SLC4A4 ATL1 RNF144A RUNX1T1 PAPOLA CALN1 ATRX NUMA1 NDUFA12 KCND2 ACTR10 CALY GPI SNAP91 DPP10 RPLP2 DIRAS1 CAMK2D ST7 TNKS FYN ST8SIA1 PSMA1 SRGAP2C MOAP1 MT-CO2 STXBP5L RPS28 RPL19 YPEL3 KIF26B RBM25 COBL GOLGB1 NDUFA3 ADGRB1 PKD1 SUSD4 GOLGA4 ANK1 RPL38 ITGA9 RPL24 ANKUB1 VDAC1 CCK PPA1 PDE1A PPFIA4 NOVA1 KIFC2 MAGI2 FMN1 ADAMTS17 SKIC8 KAT6A KCNH1 GNG3 RPS8 EDIL3 LSAMP TULP4 SCAI MSI2 MT-ND4L PPP5C ATN1 RUNDC3A UQCR11 GLCE RPL37 HNRNPA3 PPIA RNF111 NXPH2 LPP COX5B RPL32 SIRPA PTPRT HERC2 TMEM59L CADM2 USP47 RPS18 NR3C2 SH3D19 TSPAN7 MT-ND5 ANO4 NDUFC1 RBM4 RPL14 NELL2 PDE5A RUNX2 NDN HNRNPDL ATP2B2 NDRG4 TTC9B ZC3H13 SRSF2 RIC3 MT-ATP6 ERBB4 ICA1L CYCS ADAMTS19 ATP6AP2 PDXK BRD4 CTTN UBL3 HSPA8 FAM153A SYNE1 CYFIP2 FGF13 HGSNAT CAMK2N2 RGS17 ERGIC2 ZNF638 ANKRD12 CTBP1 GAPDH RPL10 ARNT2 SUZ12 HECW1 TTBK2 ADGRB3 CHD5 MYO16 COX7A2 MT-ND1 L3MBTL4 RPL30 SLC6A17 ANKH FAAH2 TSPYL1 AP1S2 PRKAR1B RCN2 IAH1 ZNF804A TOX ATP6V1G1 GABRB1 CLIP3 RABL6 RIMKLB RPS21 SST CMIP RPL18 SHISA9 PLXNA4 CACNA1C TNPO2 SORT1 TTC19 PHF3
Column: ADVS-12-e05779-s005.xlsx-Inhibitory_neutons-Unnamed_0

Genes (340): CHST11 TNRC18 KCNMA1 NR3C1 SAMSN1 ETV5 RYR1 C12orf75 POU2F2 PSD3 SIPA1L3 UTY CHSY1 KIF26B ERICH1 RTTN CCND3 ZBTB20 IL4R PTPN2 HNRNPDL ZBTB16 HIVEP3 ALOX5 CPED1 CYTH1 CHKA VPS53 SPRED1 PLCL2 NAV3 RNF216 CPEB4 MYO1F PREX1 STRBP RNF149 TBC1D22A HNRNPH1 CX3CR1 APOE PIK3AP1 PIP5K1B TBC1D2B SESN3 PHYKPL RBPJ MLXIP ZNRF2 MT-ATP6 INPP5D GNB1 NFATC2 RAP1GAP2 ZNF280D SEMA4D MEF2C SRGAP2C RASAL2 MAF ALPK1 CYFIP1 ARID3A MCF2L2 CUL1 RHBDF2 PRRC2C SH3BGRL CCDC50 CST3 KIF16B CMKLR1 NUMB RPS6KA2 EPS15 BDP1 CMIP LRP1 PLD1 ANKS1A FTL ATP2B1 RPL13 IGSF21 A2M SND1 SP100 ANK2 DAAM1 CELF2 MS4A6A NCK2 MT-CO3 FKBP5 TRPM2 GPR34 SCFD2 ZFP36L2 DSCAM UBASH3B LPAR6 TSPAN14 KDM4B NSF SRGAP1 SMAP2 LDLRAD4 TNS3 PRR14L HERC2 CUX1 PRKCE CHST15 SSBP2 VOPP1 CD74 SKI GAK PRKCH NAIP ITM2B RPTOR P2RY13 PABPC1 VAV1 FOXN3 ETV6 EHMT1 SEC14L1 RAPGEF1 FMN1 MT-CO1 PDE4B MKNK1 CD81 IFNGR1 SPATA6 LAT2 B2M CTSB STAU2 NAV2 CLEC16A NR3C2 TBC1D4 SYT17 REL IL17RA MIS18BP1 NUDT3 FAM177B PDE8A SPP1 PALD1 CLIP2 B3GNT5 GNA13 BRD4 NHSL1 TMEM163 PHC2 ANKRD12 MYO9B ANKRD11 SIPA1L1 LPIN2 RAB31 PPP6R2 NLGN4Y SRSF5 ARL5A GNAS DENND3 ABHD3 SLA GOLGA4 CTTNBP2 SPTLC2 RPS19 TBXAS1 ARHGAP26 ABR HERC3 SRGAP3 RAB11A HDAC4 RPS6KA3 RAPGEF6 PACSIN2 CHD2 PTPRE TCF25 CIITA KHDRBS3 WSB1 GLCE SRRM2 PRKAG2 PCDH9 NRIP1 MT-ND3 IL6ST SLC25A37 RUNX1 SLC2A5 TTC7A SPIN1 MEMO1 FTH1 SCIN SLC1A3 CCNY MT-CYB HDAC9 MSR1 P2RY12 DOCK5 SMG1 DCAF6 PRKCA IFNGR2 ARHGAP24 SLCO2B1 HIF1A BLNK SUSD6 SRGN SOCS6 RCBTB2 HLA-DRB1 TANC1 NPAS3 UTRN LHFPL2 TBC1D16 TPT1 ATP11A ST6GALNAC3 BBS9 P3H2 P4HA1 ADGRB3 MSN USP53 HIPK2 OSBPL6 DISP1 STAT3 MT-ND4 HCLS1 PMEPA1 SH3RF3 SH3TC1 SPIDR PADI2 PRAM1 DNM2 ATP2C1 ARRB1 DNAJB6 TNFRSF1B NUFIP2 GTF2I KDM2A FAM168A DTNA N4BP2L2 RCSD1 ZMIZ1 SLC4A7 PRDM11 C1QC RASA3 TBC1D14 INPP4A TMSB4X FOXP1 SLC9A9 CACNA1A RPS6KA5 JAZF1 HSP90AA1 NFIC PLPP1 SNX2 MARCKS CLEC7A KBTBD12 PDE4D CD53 NCOR2 PPARD ELL2 RIN3 GPCPD1 GLDN PSAP USP9Y ST3GAL1 ACSL1 VMP1 LRRFIP1 CIRBP PACS1 HLA-DRA FNBP1 SRGAP2 BHLHE41 TLR2 OSBPL11 IPCEF1 RSRP1 MAP4K4 KCNIP4 MED12L RASSF4 JAK1 ACTB SLC11A1 DPP10 MAP3K5 UST LPAR1 MT-CO2 DDX5 HTRA1 PCED1B GRB2 MBP SRSF11 ITGA9 PFKFB3 DPYD BACH1 ANXA4 DNAJC5 SSH2 HS3ST4 IRS2 PI4KA
Column: ADVS-12-e05779-s005.xlsx-Microglia-Unnamed_0

Genes (411): PCDH10 PPA1 PLP1 HEPN1 DLC1 RASGEF1B KIF2A LRRTM3 EHBP1 HDAC4 ANKRD11 FAM171B GLDN LRP1B PHTF2 RFFL TMEFF2 AASS RPL11 PAPOLA PCGF5 JAK1 CCNH PARD3B DYNC1I2 RAB11A BOK MAPT PIP4K2A OMG TBC1D22A MACF1 PTN ADARB2 GAPDH FOLH1 CDC42BPB BIN1 PDE10A KCTD8 SLC7A14 RAPGEF6 CNTNAP4 AGPAT4 MAG TRIO EHMT1 MOG NICOL1 RORA SMARCA2 S100B SORT1 XPO1 NFASC CAMTA1 ENPP4 ELAVL3 SIPA1L3 LAMP1 PPFIBP1 MTURN PRUNE2 ASB3 ZNF565 ADGRL3 ZNF280D CPM PREX2 CTNNA2 KIRREL3 SPOCK1 CNKSR3 PSD3 GLUL LUC7L2 CD81 TF ARAP2 IKZF2 MT-CO1 FIS1 CLMN MEMO1 KAT2B PHLDB1 HEPACAM KDM6A MBP ITM2B VRK2 TRIM13 FAIM2 ACER3 WSB1 KCNK1 PMP22 INSR AGAP1 ADCY5 MT3 BCKDHB CNTNAP2 ABCG1 PPP1R12B MOBP NRXN1 TRIM59 HERC2 FGF1 SORCS2 DPP10 NAV3 B2M SAMD12 MTMR2 CMTM5 ZCCHC24 PPP1R14A PNISR UFL1 ACTG1 RNASE1 IGSF8 STMN1 SLC5A11 EFHD1 PLEKHG3 ELOVL1 NDRG1 RPTOR SLC12A2 ERBB3 SPP1 NTM ZBTB16 DOCK3 FBXO7 SCD HMGN3 CXADR MAPK8IP3 TANC2 HDAC8 ERBB4 PLXNB1 CFTR INF2 RBM33 VPS53 KAZN RAB11FIP4 PHACTR3 KIF6 RPLP1 ST6GALNAC3 MT-ND4 ZDHHC14 CLDND1 UTY C1orf122 SLC22A23 SPECC1 MDGA2 BICD1 PIGC OPALIN KLHL3 FOXN2 CRYAB CLEC16A TMEM132C ABHD17B PEBP1 RASGRF2 ZHX2 ATF7 DNMT3A FOXN3 FRMD4A ITGAV FIGN ENOX1 STRN RBFOX1 NOVA1 ATP1B1 SEC62 PAPSS1 MARCKSL1 TULP4 SH3GLB2 CAPZB ZNF483 PPM1B OTUD7A MEIS1 PDE1A RAB30 DOCK1 B3GAT1 ENO4 NUMA1 SLC35D2 ATP10B PTGDS CD46 APLP1 SGK1 ZDHHC9 TMEM59 SEMA6D GALNT13 PLXDC2 CCDC82 RABGEF1 IMMP2L BCL2 DPH6 MKLN1 QDPR DPYSL5 DIP2C P2RX7 UGT8 NUFIP2 PRRG1 BNIP3L NAPEPLD APOD MAT2A NEDD4L SH3PXD2B UVRAG DYSF GPR37 IGF1R ANKRD12 MEGF9 PLA2G4C SLIT2 RNH1 RPL18 SPATA22 FTH1 CTIF DPP6 MICAL3 FAR1 SLC4A8 ARL17B TPPP FOXP1 ZFYVE16 KCNIP4 CSRNP3 ERI3 CLIP2 DDX5 PDE7A MT-ND5 TACC1 ST3GAL5 MEIS2 GNAO1 MITF SMG1 NAALADL2 PTPRJ AGO2 CUX1 IQSEC1 HS3ST5 ACTB NKAIN2 PI4KA GTF2I FEZ1 KCNAB1 STAU2 TMEM151A ASPA MT-CO2 CNDP1 GLCE PDE1C HIP1R PLPPR1 WDR59 NCOR2 PLLP MACROD2 NCAM2 HSP90AA1 RPL10 CREBBP CA2 GAREM1 CNP MPHOSPH8 ADD1 TLK2 CACNA2D1 RNF13 ERMN MT-ND3 LSAMP HIP1 ITPK1 HNRNPU PKP4 HIVEP2 DDX17 ZMYND8 LAMA2 TCF25 FKBP5 C12orf76 GRIA4 RIN2 SMOC1 DMD NDRG2 SPEN MTX2 ROGDI SEMA3C NLGN4Y PDE4D PGRMC1 MPRIP NAV1 ATP6V0A1 LANCL1 NKX6-2 CPOX KLK6 SFMBT2 MT-CYB ARHGEF10 HSPA2 TTYH1 TUBA1A BBS2 ABCA2 ANKUB1 GPI TNRC6B BPTF SRRM2 ATP11A KMT2A RPL28 PACS2 ARHGAP23 DYNC1H1 NHLRC3 MT-ND1 OLIG1 NFIB SNRNP70 ITGA2 TOM1L2 CAMK2N1 SAMD4B PLS3 VWA1 STMN4 SLC38A2 SH3GL3 MSI2 PHACTR1 LRP4 ELMO1 COL9A2 ESRRG CBFB HSD17B4 NTRK2 SLAIN1 CD22 CD9 WWOX CERS4 SLC27A1 MT-ND2 CDK18 SYT14 FOXO1 MPC1 BCL2L1 PREX1 ZDHHC11B PDZD2 DOCK9 USP9Y NFIX NAIP RNF216 ZNF189 SARAF CARNS1 PDE4DIP DDR1 PRRC2C MFF TRMT11 SFSWAP NEGR1 DTNA BBS9
Column: ADVS-12-e05779-s005.xlsx-Oligodendrocytes-Unnamed_0

Genes (388): NRXN3 BNIP3L PSD3 ADCY8 MFF CACNB2 UST STAT3 FAT3 LUC7L2 TLN2 PLCE1 MYT1 RASSF4 USP9Y UCHL1 NUDT3 MAML2 MACROD2 RAPGEF6 CLSTN1 PSAP EEF2K STAT1 PTGES3 SPOCK3 PPIA SEL1L3 PRKAG2 ADGRB1 RALGDS SLAIN1 KANSL1 MT-ND5 ACTB MAPT TYRO3 MT-CYB ARL17B HS2ST1 LDLRAD4 RAB10 TRAF4 MT-ND1 SHC3 XKR4 SETBP1 FOXP1 PIP4K2A B3GNT7 COL20A1 KCNT2 SRRM2 SMG1 C1orf21 MT-ND2 CKB NPAS2 RIT2 BTBD8 TAOK3 TXNIP PEX5L GHR OSBPL3 LIFR KHDRBS2 NKAIN3 COL16A1 MGLL MAT2A PDE8B SGK1 SPATA6 ABCC8 ATP1B2 FOXO1 ENO1 STK33 SLC25A29 CRISPLD2 RAD50 PTGDS TSPYL2 NDRG2 CCDC50 SPARCL1 NFE2L2 ACTN4 CNP ZMYND8 CHL1 CLK1 GRIA1 PCDH11Y SAMHD1 SERINC5 PTPRT BRINP1 SPOCK1 UNC80 UBB SEC62 SMOC1 CSPG5 HSP90AB1 PTPRJ ACAP3 IRS2 LTBP1 VCAN PAPOLA TLL1 ADGRG1 HIF3A UTY TSPAN7 CAMK4 AKT2 ZBTB16 CPNE5 SHC2 HYDIN GPC5 LRFN5 GPNMB ARHGEF10 SNRNP70 RBFOX1 BTD HIP1R RIMS1 DNM1 ZDHHC14 JAK1 ATP2C2 PNISR DOK5 THSD7A DISP1 LRP4 KLHL1 MTUS1 DISC1 PLD5 TRPM3 DDX17 VWC2 PREX2 MAPK8IP3 NRIP1 GRAMD1C CCDC146 ARHGEF6 TNK2 CFTR FRMD4A RIC3 CSPG4 CDH18 ADAMTS6 TMEM132C DST UBA1 GALNT10 CASK STXBP1 LTBP3 CA8 PKM CD81 KCNAB1 ITGA8 LRP1 MKLN1 PHACTR3 AHCYL1 XPO1 CNTNAP2 IL6ST OLFM2 HEPN1 BCKDHB SHISA9 SLC26A3 CNTN3 RBM4 FMNL3 YPEL3 KAZN IKZF2 SUZ12 SORBS1 CHST9 DNAH11 MEMO1 HTRA1 TMT1A ZFPM2 ANKRD12 TMEFF2 ZCCHC24 SEMA6D KIF2A KCNJ6 RBMS3 SPON1 KAT2A FKBP5 FTL CRIM1 NTNG1 MAN2A1 PALLD FAIM2 MT-CO3 RAD18 PTN RPL13 C2orf72 KCNMB2 PDE10A GALNTL6 APOD SH3D19 CNTN5 ZNF721 ITPK1 FGF12 DOCK5 NOVA1 GNG2 RALYL GPC6 FOXN3 MKRN3 NSF SLC24A2 LMO4 PTPRO PDE4DIP KCNH8 AGO3 FRMD5 KCNH5 ABLIM1 SUSD5 LINGO1 SOX6 UBC MTSS1 ST7 UGDH MT-CO1 HDAC4 DPYSL2 HSPA1A STAU2 GSG1L SNAP25 LIMA1 CLU PKD1 DOK6 CNTN4 ZMIZ1 ANKRD10 BCHE PTPRZ1 BSG TPST1 GDI1 ALK KCTD16 PPP2R1A TSC22D4 GPR158 SYT1 SPECC1L LRRN1 URGCP UTRN PCBP4 MT-ND4 PCDH11X KCNN2 KCNQ3 CHN1 SLC22A17 POU6F2 TBCD KLHL23 MT-ATP6 ITM2C IGF1R TMEM59L SOX4 PRKAR1B IFI16 RAMP1 PHLDB1 ANO4 CACNA1A GPRC5B ANKFN1 MPDZ TNKS PSMA1 HERC2 UMAD1 MMP17 ARAP2 LUZP2 SIPA1L2 ASB3 WDR6 TRMT11 RABGEF1 RASGEF1B TULP4 CDK19 SUMF1 MB21D2 APBA2 ANGEL1 ZNF804A ENOSF1 PID1 KAT2B RANBP17 NR6A1 PRICKLE1 RXRA SPTBN4 BEST3 NCALD SLC35F3 ASTN2 PLD3 TMEM108 GABRB2 SLC8A3 ZHX2 BCL6 DGKG CRLF3 GAPDH LENG8 ERBB3 XRRA1 PGRMC1 CACNA1E ATP2B1 FXR1 GTF2I SORT1 JUND PLPPR1 PDZD2 HSP90AA1 MNAT1 HIP1 NCOA1 PLEKHH2 NELL1 MT3 REV3L RTKN PARD3 KCNQ2 ENOX2 MT-CO2 PLCG2 MT-ND3 ANKS1B PDE5A TCF25 NT5E HNRNPK MT2A SDC3 LY6H ATP13A4 PIGC HES5 FGF14 NLGN4Y TIAM1
Column: ADVS-12-e05779-s005.xlsx-OPCs-Unnamed_0

Genes (234): XPO6 CD69 MYBL1 RPL14 STK10 ANKRD12 MACF1 PRKAG2 DOCK4 MT-ND2 CCDC88C PAFAH1B1 YWHAZ KLRD1 AHNAK SYTL3 MPP7 LAPTM5 TGFBR1 RPL18 THEMIS PLXDC2 EML4 DNM2 ATP9B RNF115 ARHGAP15 RPTOR STK17B TXNIP EHMT1 RPL28 SEMA4D AFF1 GTF2I PCSK7 TC2N BTG1 AKAP9 GNB1 BACH2 SLC39A11 RPL3 USP9Y FCHSD2 CMIP RPL7A HECA RPS2 SBF2 SUMF1 SETX ACTR3 BAZ2B B2M TRPS1 NCK2 ARHGAP25 SFMBT2 ZBTB16 ZFYVE28 RPL15 JUND PPP6R2 ADGRV1 MT-CYB HSP90AA1 NKG7 LDLRAD4 PIK3R5 FOXP1 BTBD9 GRK5 OSBPL3 MYH9 CCNI RPL30 SLC1A3 MSI2 MYO1F TRAPPC9 SMAP2 KCNAB2 NRXN1 HLA-B MYO9A BRD4 FLNA TNRC6A FKBP5 DENND1A GRB2 CALM1 RPS19 RPLP1 GOLGA4 FTL ASH1L ACTB NFIA NOL4L DIP2B DTNA SARAF FAM120B GPHN PCDH9 RPSA PABPC1 GPC5 PREX1 RPS28 MT-CO1 HERC2 RAPGEF1 EIF1 LRP1B CD226 CCND3 LSAMP PLEKHA2 CHD9 APBA2 ARHGEF1 RBM6 CHST11 STX8 ITM2B RPL13A ERICH1 CCL5 DPP10 MT-ND1 MLLT10 AKNA CD47 GATAD2A NSF DNAJB6 ABR KDM6A CARD11 SLC16A7 CLEC2D ADD1 XPO1 CUX1 QKI KIF13B TMEM181 SMARCC1 MT-ATP6 CREBBP DDX5 INPP4A TMC8 MYO9B STAT3 SNRK ZHX2 BPTF ZNF609 AOAH GNLY KIF2A TCF25 TMSB4X CD2 LCP1 SMG1 ANKRD11 ARL4C MBNL1 SRSF7 TRPC4AP MEF2A AHCYL2 ACTG1 ANK3 CYBA HLA-E SMG6 AUH FTH1 ATP2B1 PCCA SMYD3 RPS15 NPAS3 MT-CO3 RPL11 SRRM2 TAPBP PTMA MT-ND4 XYLT1 RASA3 THADA DOCK2 RPS27A PTPRC FOXO1 RPS3 RPL10 NLRP1 TBC1D1 HLA-A TBC1D22A INPP5D ERN1 CTNNA2 SUN2 HLA-C IL7R NLRC5 GPM6A MT-CO2 HNRNPDL MT-ND3 SMAD3 GNAQ HDAC4 ITPR2 ARHGEF7 TMSB10 RPL13 CFLAR SPIDR SLC1A2 RNF216 MAPRE2 TRAPPC10 FOXN3 CAMK4
Column: ADVS-12-e05779-s005.xlsx-T_cells-Unnamed_0

Genes (234): TACO1 PTCHD1 SYT11 IFT20 SORCS3 ATXN1L PLK2 PRKCG NETO1 CHRNA7 TBR1 NRGN FGF13 DRD5 NLGN4Y CEBPB TTBK1 CPEB3 PAK6 ATAD1 SLC6A4 TIFAB ADCY8 NGF KCNK4 SLC1A1 SERPINF1 GIP EGFR CAMK4 C1QL1 MME EGR2 HTT MAPK8IP2 SHANK1 CRHBP APP FOSL1 ABCA7 TH DRD3 NRXN3 DLG4 RPS6KB1 LMX1A FOXB1 GPR88 LGMN CCL11 ITGA5 GIT1 INSR NLGN4X ATP1A2 NPS OXTR VLDLR NPTX2 EP300 EIF4A3 HRH1 PLCB1 LRRN4 NTRK2 YTHDF1 GPRASP3 NTF4 SLC7A11 LILRB2 B2M GRIA1 PRKAR2B NRXN1 TNR OXT TACR2 KALRN MUSK PRKCZ PSEN1 CNR1 LDLR PRRT1 NTRK1 ARF4 CLDN5 MEIS2 KCNK10 CASP3 SHANK2 LHX8 RAG1 SGK1 BTBD9 FZD9 TMOD2 CLN8 PPP1R1B SLC6A1 PTN GRIN1 TAC1 GABRA5 RGS14 PTEN PTPRZ1 MEF2C GRIN2A HIF1A PPP1R9B TTC36 SLC8A2 SLC24A2 BDNF SRF KAT2A TLR2 FYN MAP1A FOXO6 JUN NTF3 KLK8 NLGN3 UCN CUX2 MECP2 NEUROD2 GRPR GALR3 DBH PDE1B APOE DRD1 SLC12A5 BTG2 GALR2 DKK1 JPH3 SYNGAP1 PAK5 ATP8A1 SLC8A3 ADGRF1 BCHE SYNJ1 KIT NRXN2 ADCY3 CRH BRINP1 FEN1 PAIP2 GM2A SLC2A4 HTR2A GATM TANC1 ATXN1 DRD2 VIP THRA CX3CR1 KCNK2 PRNP GRM5 ACTR2 ARL6IP5 NTSR1 EN1 NEUROG1 BRSK1 TPBG ARC CCK CALB1 PPP3CB B4GALT2 CHRNB2 MAPK1 RIC8A NPAS4 CNTNAP2 MAPT NCSTN VDAC1 ASIC1 CTNS EIF4EBP2 SHANK3 CRTC1 NQO2 NPTN CDK5 CLN3 ITGA3 SNAP25 SLC11A2 PRKAR1B NDRG4 AAAS EPHB2 NFATC4 TAFA2 SCN2A PAFAH1B1 S100B SHISA7 UBA6 AMFR STRA6 PICALM GRIN2B KRAS CIC FOS PIAS1 PJA2 PRKN ZNF385A AGER GHSR CREB1 ADCY1 DDHD2 ITPR3 NF1 EIF2AK4 DCANP1 ADGRB3 AFF2 MTOR RASGRF1
Column: ADVS-12-e05779-s004.xlsx-gene_set-Supplementary_Table_4_Set_of_aging_learning_and_memory-related_genes_used_in_the_analysis

Genes (83): CSF1 IGFBP6 EREG NGF CCL2 MMP10 CCL1 CD9 TIMP2 CSF2 TGFB1 TNFRSF11B ITPKA CCL20 CCL13 FGF2 GDF15 VEGFA CCL25 CCL3 MIF CXCL11 CXCL5 SERPINE1 IL1B IL1A CXCL12 IL13 TNFRSF1A MMP3 FAS INHA CSF2RB ICAM3 IGFBP2 WNT2 MMP13 BMP2 ICAM1 VEGFC IGFBP1 MMP2 AREG CXCL3 CCL7 IQGAP1 TIMP1 FGF7 IL6 IL7 CXCL8 ETS2 CD55 IGF2R MMP12 PIGF CSF3 ANG MMP1 GMFG IL15 AXL MMP9 GEM SERPINB2 PLAUR MMP14 PTGES CXCL6 TNFRSF1B IGF1 RPS6KA5 MMP7 IL6ST HGF TNFRSF10C CXCL1 ITGA2 BMP6 CXCL2 INHBA JUN CCL26
Column: ADVS-12-e05779-s004.xlsx-gene_set-Unnamed_1

Genes (23): CCND1 CDK2 RBL2 ETS2 CDKN2D CCNE1 CDKN2A MDM2 E2F1 TP53 ETS1 E2F3 CDKN1A RB1 SATB1 BMI1 TWIST1 CHEK2 DNAJC5 CHEK1 ATM CDK6 CDK4
Column: ADVS-12-e05779-s004.xlsx-gene_set-Unnamed_2

Paper: PMC12591157 (part 2 of 2)
